Paper: PMC7299926
Source: Rummagene, which extracts columns of genes from supplementary tables. Genes are given as human symbols even where the study used another organism, and not in the table's order.

Column: 418_2020_Article_1860.nxml--Gene
Caption: paper we focused on “cell cycle checkpoint”, “cell cycle G1/S phase transition”, “cell cycle G**2**  Fold rations and p values of differentially expressed genes of interest analysed in this studyCCNE2RGS2NUP210TXNIPPPATNEK2H1FOOCABLES1NCAPD2IGF1TGFB1ANXA1LIFETS1THBS1PLK2FGFR2PDE3APDPNSFRP2
Genes (20): NUP210, NEK2, SFRP2, CABLES1, ETS1, FGFR2, THBS1, CCNE2, IGF1, PDPN, TGFB1, RGS2, ANXA1, NCAPD2, LIF, TXNIP, PDE3A, H1-8, PLK2, PPAT
